Source: Rummagene, which extracts columns of genes from supplementary tables. Genes are given as human symbols even where the study used another organism, and not in the table's order.

Genes (7): AGO2, BRD4, DAXX, FMR1, GATA3, MED1, NONO
Column: cells-11-03040.nxml--Protein_Name
Caption: proven to undergo phase separation in vitro and have an important role in CVDs (**Table 1**)  Proteins that are phase-separated in the cardiovascular systemhnRNPA1P63hnRNPA2BRD4MED1NumbMEG3FMR1NONODAXXdyrk1aGATA3AGO2

Paper: PMC9562871
